Paper: PMC9341247
Gene lists read by software from the paper's tables and supplementary files (Rummagene). Names were converted to human gene symbols, whatever the organism studied; row order is not kept.

Column: DataSheet3.xlsx-genes-Gene
Caption: Click here for additional data file
Genes (55): SMO, IFNGR1, KRAS, ARID1B, BLM, BRD4, CIC, KDM5A, CREBBP, PREX2, NF2, ATR, DNMT3A, FANCA, SETBP1, NOTCH3, FANCG, ASXL1, ARID1A, INHBA, IDH2, RECQL4, IRF4, IL7R, TP53, H3C11, ICOSLG, HGF, KDR, BIRC3, PRKDC, TBX3, MGA, EGFR, ALOX12B, TCF3, FANCL, TFRC, CDK12, CCND3, EPHA5, GATA6, AKT3, TET2, CHD4, STAG2, FOXA1, LRP1B, KIT, PARP1, SLIT2, PIK3R1, SRC, CDKN1A, RB1
